Gene lists read by software from the paper's tables and supplementary files (Rummagene). Names were converted to human gene symbols, whatever the organism studied; row order is not kept.

Genes (8): COMT CRHR1 DRD4 FKBP5 FTO MAOA SLC6A3 SLC6A4
Column: v1.xml-Table_3-Gene

Paper: PMC4058325
